Source: Rummagene, which extracts columns of genes from supplementary tables. Genes are given as human symbols even where the study used another organism, and not in the table's order.

Genes (313): SAV1, SOX1, TSPAN9, TSN, AGTR2, KCTD12, GRTP1, ABRACL, TFCP2L1, ATP13A5, FGFR2, BAMBI, PRKCE, WDR86, GALNT6, MYH10, ZFPM2, LALBA, CALCR, BMP15, HDAC8, SSR3, OLIG3, AFF2, ARHGEF9, COL13A1, TTC23, LCP2, ADO, TTC32, CCDC85A, GPC5, PTS, GNG12, CASK, MAPK4, SATB1, CACNA2D3, CARNMT1, SLITRK6, CAMTA1, MEX3B, SNX7, DSEL, MRPL42, ROBO1, EIF4B, PPEF1, AMN1, EPG5, ENOX1, CAMKMT, PLEKHF2, TBC1D32, TSEN2, GRIA2, ACTR2, COPG1, ST8SIA5, FBXO4, SHPRH, CADM2, KCNA6, EHF, CRIPT, ANO3, PARD6G, XKRX, DNAH11, SPRY1, SLC24A3, MPHOSPH9, WDHD1, NDP, INSIG2, ONECUT2, CYRIA, ST6GAL1, EDNRB, DEPTOR, TIPARP, TM2D1, TMSB10, DENND6A, LARP7, WDR7, GPR173, BCLAF3, MED13L, SLC45A1, MRPS9, SGCE, DOCK11, CDK6, GALNT11, SLC38A11, PLEC, ATP12A, NBEA, SLC16A7, CLDN18, SLC6A14, ATP11C, NOX1, MATN1, MACROH2A2, SNCA, LURAP1L, SSUH2, HK1, RGS6, CHD1, CARD11, PPM1H, CALN1, FAM186A, PRKD1, DGKB, CDH20, SUSD4, WDR44, TMEM117, TAF4B, LRRK2, UNC5C, SP8, IL15, GLRB, RELCH, EDA, BCL11B, SDK1, ARHGAP12, ETAA1, GLT1D1, GOLGB1, TTLL1, DCDC2C, CADM1, LHFPL1, TPST1, UPF1, FRMD6, GABRQ, SESN3, SLC14A2, PTPRG, ZEB1, HTR2A, RFC3, DUSP10, SLC6A20, PDHA2, EAF2, MTRR, KCNQ5, INTS8, TEAD1, FAM181B, IL33, SLITRK4, FLRT2, SVEP1, HK2, SOX6, TINAGL1, GRIN2A, PRKN, THBS1, PSTPIP2, ZNF536, DENND2A, RTP1, ENTREP2, PREX1, ABCC1, EFEMP1, NEUROG3, PIBF1, CFAP221, CNGA2, IQSEC1, POLR1A, HDAC9, PAPOLA, GPR50, PTPRO, ZFAT, FNDC3A, SPON1, ERICH1, ETV1, BEX5, PDGFC, GALNT8, RDH14, CSMD1, GPR149, LRRC49, DDX3X, ARMCX5, GRAP2, TLR5, SCIN, EPB41, PIGN, PCSK6, NFIA, CYLC1, OBI1, TNFAIP8, CCSER1, THSD7A, FAM124A, WDR75, RAVER2, PLA2G12B, SNRPE, FEM1B, EN1, RBMS1, PCSK2, BTBD10, CTSS, HTATSF1, MKI67, SMPDL3A, ENSA, KCNT2, SMAP1, SRBD1, SLC40A1, COL4A5, C1D, ADAMTS20, MACROD1, ESRP1, SLC27A2, SMC2, PEDS1, ABCC6, SLC17A5, TMEM185A, FMNL2, GPM6B, PLEKHH2, RXFP2, ETV5, ADH4, DAB1, OFD1, TEX26, FHIT, PCDH7, ATP6V1C1, IGF2BP2, TRPA1, PPP3CA, USP39, FSTL1, WBP2NL, JCAD, ASB9, SCUBE1, RTN4RL1, MARCO, S100A16, KCTD1, PLET1, STX1B, SCEL, TMEM164, FDFT1, RALB, ARMCX2, VRK2, RAB11FIP2, ARHGAP28, STARD13, DYM, PGRMC1, KCMF1, ZC3H15, PPP1R2C, ADGRG2, APC, ATOH8, TRPC5, AKAP11, PTPN5, BMAL1, KPLCE, B3GAT2, GFRA1, RACGAP1, SIX3, LDLRAD3, ADGRL2, RGS10, SUCLA2, LPCAT1, SUCLG1, SCN3A, RNF183, GLI2, FAM174A, PHKA1, ALCAM, PPP2R5E, ST6GALNAC5, SCN7A, AFTPH, RAN
Column: 12711_2020_546_MOESM10_ESM.xlsx-Table_S9-Unnamed_10; 12711_2020_546_MOESM10_ESM.xlsx-Table_S9-Unnamed_13

Genes (90): CWC27, CALB2, CDKAL1, SCAPER, SLC12A2, MAPK4, SLC25A13, IDS, PIGN, EIF3H, EDNRB, SLC22A4, AR, TASP1, ADAM18, DDX43, BICRAL, MAMLD1, NFIA, VPS13D, TNFSF4, DOCK8, HINT3, ORC3, HDAC8, HMGCLL1, SH3KBP1, ZNF565, AKAP6, TRPM3, EMC8, DNAAF4, ACTR2, CFAP299, ATR, GRK3, TLK2, DOCK5, SPTBN5, AMN1, HTATSF1, GRIP1, TTC28, COL4A3, GLRB, GUCY2C, ZNRF1, GRIK2, LRRK2, CTNNBIP1, KIF3A, CATSPERE, SRD5A2, MAP6, AADAC, RNF180, ANO3, DNAH1, CUTC, MME, NEB, EFCAB6, MTM1, NBEA, AGTR1, ARHGAP11A, MACROH2A1, MED27, MCCC1, CADPS2, TEX11, SLC41A2, PPP1CC, STARD8, TYW2, CTNNA3, ETFA, TNR, NRG1, RBKS, GMEB1, ANO6, TTC12, DAD1, PAG1, ATP7B, XRCC5, DYM, ENTPD3, NELL2
Column: 12711_2020_546_MOESM5_ESM.xlsx-Table_S4-Unnamed_10

Genes (209): ZNRF1, COL4A3, GNAQ, CTNNBIP1, AKAP6, CTNNA3, DACT1, SCAPER, MAMLD1, TEX11, ATP7B, TRPS1, ARHGAP11A, AADAC, SP3, NFIA, PHF2, TRPC7, LGSN, RNF180, BICRAL, IL7, HMGB3, SLCO2A1, RPN1, NEFL, HDAC8, GRIK2, DOCK8, NELL2, CYSLTR2, CASP4, IDS, MAGED4B, EIF3H, AGTR1, ATP12A, PPP1CC, KHDRBS1, TMTC3, CLK4, AUH, GOLIM4, NIN, TTC12, ZC3H12C, VPS13D, TAFA1, AR, TCIM, CEP72, DAD1, RBKS, RCN1, IRX3, OTOR, MTM1, CAPZA3, LRRK2, CPNE8, ETS1, CATSPERE, TRPM3, RND3, HINT3, PMS1, CALB2, CAMK1D, GUCY2C, SPTBN5, ANXA10, PIGN, KCNJ11, SORL1, SARAF, TASP1, SRD5A2, ANO6, DMRTA1, ENTPD3, TTC28, MACROH2A1, ADAD1, CDC42BPA, TSGA13, ADAM18, ZNF354A, NALF2, P2RY1, SLC12A2, ARL15, WAC, AGMO, ITGB1, OPRK1, DDX43, LRIG3, JARID2, ZFP36L1, LMX1A, ATR, ST8SIA4, EFNB1, SLC22A4, TLK2, FAM174A, DEPDC1, NBEA, AVPR1A, GMEB1, DPH6, ANO3, MICU1, EEIG2, KLHL1, SLC41A2, NUCB2, GLRB, PEAK1, PDS5B, PBDC1, SLC25A40, EFCAB6, ARMH4, NPPC, DOCK5, G2E3, POU2AF2, KLF12, MAL2, DNAH1, EMC8, ZIC4, SLC35F4, ACTRT1, WNT9A, ETFA, NRCAM, GRK3, STARD8, ADAMTS20, SHISAL2B, GRIP1, SLITRK5, ESR1, NRG1, PHF8, CCN2, CUTC, MCCC1, OSR1, AMN1, LHX8, XRCC5, PCBD1, TRIM59, C1orf174, EXT1, KCNIP4, ZNF608, TLE4, MAPK4, MME, ZNF565, SLITRK1, TRIO, WLS, TYW2, ACTR2, FAM180A, SLC5A12, DNAAF4, PAG1, TNR, TMEM164, CADPS2, EDNRB, PHF14, NRIP1, DYM, SH3KBP1, ELK3, CHSY3, GPR63, CWC27, CDKAL1, SEL1L, KIF3A, MED27, HTATSF1, SLC9A7, POU2AF1, ZNRF4, CFAP299, MAP6, KLHL14, HTR1F, ZNF521, CHCHD3, TNFSF4, NEB, NDP, PDGFD, FABP5, ORC3, SLC25A13, HMGCLL1, C12orf71, RNF6
Column: 12711_2020_546_MOESM5_ESM.xlsx-Table_S4-Unnamed_13

Genes (8): EPHB3, DDX3Y, TMBIM4, IRAK3, HMGA2, GRIP1, MSRB3, HELB
Column: 12711_2020_546_MOESM22_ESM.txt--SYMBOL

Genes (64): CCDC85A, RCAN1, THBD, ELANE, CHST4, TCF21, FAM174A, YTHDC2, KDM6A, ZBTB33, DSG2, CXXC5, KLHL3, KLHL29, NUP214, SGK1, FYN, RANBP17, TLE3, ARID1A, ADARB2, ANTXR2, COL15A1, GNAO1, PTPRG, ZFYVE27, SLC38A3, CCDC88A, SYNM, EN1, FYB2, COL4A5, SLITRK2, FUNDC1, COL25A1, MLPH, ADGRL3, CACNA2D3, ACAD11, HIVEP3, DOCK3, MBOAT1, ROS1, TFG, OLIG3, SMC2, CLDN14, SLC14A2, TBPL1, DUSP21, PAX1, B3GLCT, DPYSL3, SATB1, HSPA9, RXFP2, DNAH2, CD48, EHBP1, CAP1, ZMAT1, FCHSD1, SCP2, PEX13
Column: 12711_2020_546_MOESM11_ESM.xlsx-Table_S10-Unnamed_10; 12711_2020_546_MOESM11_ESM.xlsx-Table_S10-Unnamed_13

Paper: PMC7251699
